Source: Rummagene, which extracts columns of genes from supplementary tables. Genes are given as human symbols even where the study used another organism, and not in the table's order.

Genes (5): DEFB1, HDAC6, HDAC5, CAMP, SLPI
Column: v1.xml-Table_1-Gene

Paper: PMC3894833
